Source: Rummagene, which extracts columns of genes from supplementary tables. Genes are given as human symbols even where the study used another organism, and not in the table's order.

Genes (11): CD14, NT5E, MCAM, CD34, ALCAM, PECAM1, PTPRC, THY1, PROM1, ITGB1, CD19
Column: 13287_2015_Article_226.nxml--Unnamed_0
Caption: The staining patterns of cells are provided in Table **1**  Phenotypic characterizationCD45CD34CD14CD133CD105CD73CD29CD90CD166CD19CD31HLA-DRCD146Sca-1vWF

Paper: PMC4660838
